Paper: PMC3900479
Gene lists read by software from the paper's tables and supplementary files (Rummagene). Names were converted to human gene symbols, whatever the organism studied; row order is not kept.

Column: pone.0086101.pdf-1-Unnamed_0
Genes (13): ACOX3, AMPD3, CENATAC, CYP2J2, ENPEP, GAPDH, HSP90AB1, LPL, MRC1, PTGES3, TF, TOR1AIP2, USP18
